Paper: PMC2441949
Gene lists read by software from the paper's tables and supplementary files (Rummagene). Names were converted to human gene symbols, whatever the organism studied; row order is not kept.

Column: 6604399a.nxml--Unnamed_0
Caption: than 0.80 for prognosis of nodal metastases was B2M (AUC=0.85, 95% confidence interval (CI)=0.69–0.94; **Table 4**  Prognostic accuracies of single genes for lymph node metastases using the 15-gene set as an internal referenceB2MGPX2Claudin7S100PAGR2Map7EpCAM1CK19CDH1CDH3EpCAM2MAL2ELF3Sprint2CEA6
Genes (9): CDH1, AGR2, ELF3, GPX2, KRT19, B2M, S100P, CDH3, MAL2
